Paper: PMC9801627
Source: Rummagene, which extracts columns of genes from supplementary tables. Genes are given as human symbols even where the study used another organism, and not in the table's order.

Column: 12872_2022_Article_2988.nxml--Gene; 12872_2022_Article_2988.nxml--Gene_SNP
Caption: peripheral blood leukocytes by Wizard® Genomic DNA Purification Kit (Promega Corperation). A total of **1**  Information of 13 SNPs selected in this studyCYP2C19P2RY12PIK3CARASGRP2APBB1IPTLN1ITGB3ITGA2B
Genes (8): CYP2C19 APBB1IP TLN1 ITGB3 ITGA2B P2RY12 PIK3CA RASGRP2
